Paper: PMC12798101
Source: Rummagene, which extracts columns of genes from supplementary tables. Genes are given as human symbols even where the study used another organism, and not in the table's order.

Column: 12964_2025_2580_MOESM1_ESM.docx-4-Description
Genes (13): DTX3L HERC2 HUWE1 KCMF1 MYCBP2 RNF213 SH3RF1 TRIM21 TRIM56 TRIP12 UBR1 UBR4 UBR5
